Paper: PMC12579894
Gene lists read by software from the paper's tables and supplementary files (Rummagene). Names were converted to human gene symbols, whatever the organism studied; row order is not kept.

Column: CAM4-14-e71351-s003.docx-0-Supplementary_Table_1_Genes_involved_in_the_steroid_hormone_biosynthesis_pathway_3
Genes (61): UGT2A1 SRD5A1 UGT1A3 HSD3B2 HSD17B2 UGT2B7 UGT1A1 UGT1A5 AKR1D1 CYP7A1 CYP7B1 CYP17A1 HSD17B12 HSD17B8 HSD11B2 AKR1C4 HSD17B7 AKR1C3 UGT2B28 UGT1A8 CYP11B2 CYP27B1 UGT2B4 UGT2B10 AKR1C1 UGT1A6 CYP11A1 HSD17B3 SRD5A3 HSD11B1 CYP1B1 UGT2B11 CYP19A1 HSD17B1 UGT2A3 CYP21A2 UGT1A7 UGT1A4 HSD3B1 SLCO2B1 SRD5A2 CYP11B1 HSD17B6 AKR1C2 LHCGR SLCO1B3 SULT2B1 UGT1A9 UGT2A2 CYP3A5 UGT2B17 HSD17B10 CYP1A1 UGT2B15 UGT1A10 CYP24A1 CYP3A43 SULT1E1 SULT2A1 CYP3A7 CYP3A4
